Paper: PMC6794091
Source: Rummagene, which extracts columns of genes from supplementary tables. Genes are given as human symbols even where the study used another organism, and not in the table's order.

Column: elife-48339-fig1-data1.xlsx-fig1-Fig_1_Missense_variant_frquencies_in_selected_TRIMs_housekeeping_and_immune_genes
Caption: (≥1%) and (B) rare variants (<1%). Error bars represent standard deviation. Data provided in **Figure 1—source data 1**
Genes (30): HDAC3, HDAC7, HLA-DQB1, HDAC5, HDAC2, HDAC8, MEFV, ACTB, TRIM5, TRIM21, STING1, HLA-DRA, CGAS, HLA-DPB1, HLA-C, ACTG2, HDAC1, HLA-B, ACTG1, HLA-DRB5, HLA-DQA1, HLA-A, HDAC4, HLA-DPA1, HDAC9, HDAC10, HDAC6, ACTA1, ACTA2, HLA-DRB1

Column: elife-48339-fig1-data1.xlsx-fig1-Unnamed_1
Caption: (≥1%) and (B) rare variants (<1%). Error bars represent standard deviation. Data provided in **Figure 1—source data 1**
Genes (6): HDAC9, MEFV, STING1, TRIM5, TRIM21, CGAS
